Paper: PMC12453004
Gene lists read by software from the paper's tables and supplementary files (Rummagene). Names were converted to human gene symbols, whatever the organism studied; row order is not kept.

Column: JCMM-29-e70847.nxml-TABLE_1-Characteristics
Genes (8): CAPG MYCN HJURP HCAR1 CA9 SPC25 SPHK1 SLC6A14
